Source: Rummagene, which extracts columns of genes from supplementary tables. Genes are given as human symbols even where the study used another organism, and not in the table's order.

Genes (22): GZMA, NLRP7, F2, LUM, CD2, PRF1, AIM2, AIFM3, TOP2A, TP73, NOD2, GATA3, NEFH, CCNA1, NLRP2, TERT, CASP5, FASLG, ZBP1, ERBB3, EGR3, FLT3
Column: ACN3-12-1334-s003.pdf-0-EGFR

Genes (273): DNAJC3, AIFM3, ANXA1, PYCARD, TIRAP, IFNB1, DDIT3, CHMP7, ITPK1, MGMT, CHMP2B, TIMP3, MLKL, PAK1, CDC25B, DFFB, SOD1, DNMT1, BIK, TERT, NLRP6, MYCN, NLRP2, IDH2, CD44, GPX4, ENO2, PLAT, TNFSF10, BCAP31, YWHAG, TGFBR3, GPX1, NEDD9, PPP3R1, BNIP3, CASP6, CTH, PRKACA, TP63, USP22, DNM1L, FADD, BCL2L2, ZBP1, CD2, CCND2, IL1B, CAV1, GCH1, FAS, TNFRSF12A, GNA15, DFFA, F2, CASP8, ALK, GADD45A, CLU, MAPK8, LUM, IGFBP6, STUB1, DCN, H1-0, MCL1, F2R, HSPA4, GSDMC, AKT3, TRIM11, ANKH, FASLG, IDH1, LMNA, IPMK, TGFB2, IFNGR1, EBP, ID1, IGF1, APAF1, GSR, GZMB, BMF, RETSAT, ADD1, XIAP, GSDME, NLRP1, STAT3, CDKN2A, ATRX, BCL2L1, CRADD, BID, HMGB1, BOK, PPT1, CHMP4C, E2F1, RNF31, CD69, TNF, CCNA1, ATF3, SLC39A7, NOD2, RIPK1, ERBB3, CYLD, CD40, BCL10, AIM2, PLCB2, SPATA2, LGALS3, VDAC2, KLF9, HSP90AA1, GATA3, TNFRSF1B, SCAF11, BCL2L11, IL18, DIABLO, CCND1, TSPO, AIFM1, BRAF, TICAM1, UACA, PEA15, TXNIP, NOD1, RELA, TFDP1, DNAJA1, GSDMA, JUN, PPP2R5B, CASP2, SPTAN1, CTNNB1, CHMP3, IL6, HDAC9, MPG, TRAF2, CDKN1B, PDCD4, PMAIP1, CASP4, BACH2, TAP1, LEF1, GSDMB, PLPPR4, ROCK1, HSPB1, BIRC3, LY96, CDKN1A, BTG2, IRF1, SOD2, RIPK3, GSTM1, GUCY2D, SLC20A1, CD14, CYCS, PTK2, DAP3, CHMP4A, BRCA1, PLCG1, EREG, FLT3, SAT1, ERBB2, RNASEL, AXL, EGR3, GSDMD, APP, DAP, NLRC4, UNC5B, YWHAE, APPL1, TNFRSF21, BGN, SC5D, BTG3, TP73, CD38, CHMP6, SIRT1, GPX3, RHOT2, NLRP3, TNFRSF1A, CASP7, SIRT2, RIGI, EGFR, CASP9, SMAD7, MMP2, CASP10, SATB1, CASP1, NLRP7, RARA, NEFH, EMP1, FDXR, CHMP4B, BCL2L10, CFLAR, BNIP3L, PSEN2, MAP3K7, PLK1, HMOX1, GZMA, SQSTM1, ELANE, HGF, IER3, BCL2, TOP2A, HMGB2, IL1A, IGF2R, FEZ1, MADD, AVPR1A, WEE1, BAX, PANX1, ETF1, TSC1, CHMP2A, CASP3, MYC, ISG20, GSN, BMP2, SIRT3, PSEN1, PDGFRB, TP53, CREBBP, TARDBP, TLR3, HAT1, GADD45B, IRF2, BAK1, CASP5, RHOB, KRT18, TIMP2, TIMP1, PRF1, DPYD, IFITM3, PJVK, CHUK, CDK2, OTULIN
Column: ACN3-12-1334-s005.xlsx-Sheet1-PMID_38800594

Genes (16): AIM2, MAP3K7, FADD, CASP8, RIPK3, PSTPIP2, PYCARD, ZBP1, NLRP3, RBCK1, MEFV, RNF31, TNFAIP3, CASP6, RIPK1, CASP1
Column: ACN3-12-1334-s005.xlsx-Sheet1-PMID_38239341

Genes (48): NR2C2, RIPK1, BAK1, TNF, PARP1, CASP8, GSDMC, TAB3, CASP9, GSDMD, NLRC4, NAIP, RIPK3, NLRP1, FAS, NLRP9, NLRP3, TNFAIP3, PYCARD, CASP7, DIABLO, CASP3, BAX, PSTPIP2, DCN, GSDME, MLKL, CASP4, MEFV, FADD, NLRP6, GSDMA, RBCK1, GSDMB, CASP12, TRADD, TNFRSF1A, AIM2, APAF1, ADAR, CASP6, ZBP1, TAB2, CASP2, CASP1, IRF1, CASP5, CASP10
Column: ACN3-12-1334-s005.xlsx-Sheet1-PMID_38684755

Genes (37): GSDME, TRADD, TLR9, ADAR, TAB3, NLRP1, GSDMD, PABPC1, TAB2, PYCARD, CASP8, FUNDC1, PSTPIP2, CASP5, CASP4, NLRC4, RIPK1, CASP7, CASP6, ZBP1, TNFAIP3, CDK1, MEFV, IRF1, NLRP9, TNF, AIM2, MLKL, NLRP3, FADD, NFS1, RIPK3, IFNG, CASP12, CASP1, CASP10, TNFRSF1A
Column: ACN3-12-1334-s005.xlsx-Sheet1-PMID_37864090

Genes (28): IRF8, NLRP12, RIPK1, TNF, IL18, PARP1, IFNG, ADAR, CASP8, DDX3X, NAIP, CASP1, CASP4, CASP5, CASP3, FADD, MLKL, SCAF11, ZBP1, CASP7, AIM2, IL1B, NLRC4, GSDMD, GSDME, CASP6, NLRP3, PYCARD
Column: ACN3-12-1334-s005.xlsx-Sheet1-PMID_37666920

Paper: PMC12257131
